Gene lists read by software from the paper's tables and supplementary files (Rummagene). Names were converted to human gene symbols, whatever the organism studied; row order is not kept.

Genes (1076): A2ML1, AAR2, ABCF2, ABLIM2, ABRACL, ABTB1, ACAP3, ACBD7, ACHE, ACLY, ACP5, ACSBG2, ACTG1, ACTL6A, ACTN3, ADAM11, ADCY5, ADIPOR1, AEBP1, AGAP1, AGO3, AGPAT2, AGTPBP1, AHCY, AHCYL1, AHI1, AHR, AIFM3, AK9, ALDOB, ALMS1, ALX1, AMZ1, ANK1, ANK3, ANKRD13B, ANKRD34C, ANKS1B, ANKS6, ANXA2, ANXA5, AOPEP, AP2S1, AP3B2, APBA1, APBB1, APC2, APEH, APH1A, APOBEC3C, APOBEC4, APRT, ARF1, ARF4, ARF6, ARHGAP18, ARHGAP21, ARHGAP44, ARMC2, ARPC1B, ARPC2, ARPC3, ARPC4, ARPC5, ASB9, ASF1B, ASIC1, ASPDH, ASPM, ATG10, ATP1B3, ATP5F1E, ATP5MC2, ATP5PF, ATP6V0E1, ATP6V1C2, ATP6V1G2, ATRAID, AURKA, AURKB, AVIL, B3GNT2, B4GALT5, BACE2, BAK1, BARHL1, BCL2A1, BCL2L11, BCL2L12, BECN1, BIRC5, BLVRA, BNC2, BRIP1, BRK1, BSN, BTF3, BUB1, BUB1B, BZW2, C10orf105, C20orf203, C5orf15, CACNA1I, CACNA2D2, CACNB1, CALR, CALU, CAMK2G, CAMKK1, CAMKK2, CAMTA1, CAPN9, CAPNS1, CAPRIN1, CARD16, CARMIL3, CARNS1, CASP4, CASP8, CATSPERQ, CAV1, CAV2, CAVIN4, CBY3, CC2D2B, CCDC180, CCDC30, CCDC71L, CCDC85A, CCL18, CCL28, CCL3, CCL8, CCND1, CCNI2, CCP110, CCT3, CCT6A, CCT7, CD151, CD276, CD28, CD58, CD63, CDC20, CDC25C, CDC42BPA, CDC42EP2, CDC45, CDC6, CDCA2, CDCA5, CDH1, CDH23, CDK1, CDK2, CDK2AP1, CDK4, CELF6, CELSR1, CELSR3, CEND1, CENPA, CENPF, CENPK, CENPP, CENPU, CEP55, CEP72, CES4A, CFL1, CFTR, CHCHD3, CHEK2, CHRD, CHST14, CHTF8, CKAP2L, CKS2, CLDN9, CLDND1, CLEC2D, CLIC1, CLK4, CLP1, CLPTM1L, CLSPN, CMTM6, CMTM7, CNN2, CNPY2, COL1A1, COL3A1, COL4A1, COL6A3, COPZ1, CORO6, COX6B1, CPEB3, CPLANE1, CPN1, CPNE9, CPSF3, CRHR1, CRIP3, CRTAP, CSAG1, CSDC2, CSK, CSPG4, CST2, CST5, CSTB, CTAG1A, CTAG1B, CTHRC1, CTIF, CTNNA3, CTSA, CTSB, CTSC, CTSZ, CXCL9, CYP3A4, CYP3A5, DAO, DAP, DAP3, DCT, DCTPP1, DCUN1D2, DDOST, DENND6B, DEPDC1, DESI2, DIAPH3, DIP2A, DISP2, DLGAP3, DLGAP5, DMTF1, DNAJC27, DNAJC6, DNASE1L2, DNM3, DOC2A, DOC2B, DOCK3, DOCK9, DOK2, DOP1A, DRC5, DSG2, DTL, DUSP4, DUSP6, DUSP8, DYNC2I2, E2F2, E2F7, EEF1G, EFNA4, EID3, EIF2S3B, EIF3B, EIF3D, EIF3I, EIF4A1, EIF4A3, EIF4B, EIF4EBP1, EIF5AL1, EIF6, ELAVL3, ELP4, EML5, EML6, EMP3, ENAM, ENPP1, ENTPD3, EPB41L1, EPB41L4B, EPB41L5, EPHA2, EPN2, ERGIC3, ERP29, ESCO2, ESM1, ESPL1, ETS1, ETV3L, ETV4, ETV5, EXD3, EXO1, EXOC3L2, EXOC6B, EZH1, F2R, FADS6, FAM111B, FAM221B, FAT2, FBXL16, FBXO41, FCRLA, FGF22, FKBP10, FKBP1A, FKBP1C, FKBP9, FN1, FNBP1, FNDC5, FOXD2, FOXD3, FOXH1, FUCA1, FUT1, FXYD3, FXYD5, FZD2, GAL3ST4, GALE, GALNT1, GAN, GANAB, GARIN6, GARNL3, GART, GAS2L3, GATA4, GATA6, GCM2, GEN1, GET3, GFUS, GGCT, GIPC1, GJA3, GJA9, GLB1, GLMP, GNAO1, GNG12, GNG5, GNPDA1, GNS, GORASP2, GPNMB, GPR135, GPR37L1, GPR61, GPRIN2, GPT, GPX8, GRID2IP, GRIN2C, GRK4, GRN, GSDMD, GSTK1, GTSE1, GUSB, GVQW3, GYPC, H2AC11, H2AC12, H2AC13, H2AC14, H2AC16, H2AC17, H2AC18, H2AC4, H2AC7, H2AZ1, H2BC11, H2BC12, H2BC13, H2BC17, H2BC9, H3C10, H3C12, H3C15, H3C2, H3C3, H3C4, H3C7, H3C8, H4C13, H4C14, H4C6, H4C9, HACE1, HAPLN4, HASPIN, HCN4, HDAC1, HDAC4, HECTD4, HECW2, HEXB, HHIP, HID1, HJURP, HLA-A, HLA-DQA1, HLA-DQB1, HLF, HMCN1, HMG20B, HMGA1, HMGA2, HMMR, HNRNPF, HNRNPK, HOXA10, HOXA13, HOXB13, HOXB7, HOXC10, HOXC11, HOXC13, HOXC9, HOXD13, HOXD8, HOXD9, HPSE2, HSD17B10, HSP90B1, HSPA8, HSPG2, ICA1L, IER3, IER5, IFI16, IFNGR2, IGIP, IGLL5, IGLON5, IGSF3, IKBIP, IL10RB, IL17RB, IL2RA, IL3RA, ILF2, INPP4A, INPP5J, IPPK, IQCN, IQGAP2, IQSEC3, IRF4, ISL1, ISYNA1, ITGA10, ITGB3, ITIH6, ITPRID1, ITPRIPL2, ITSN1, IZUMO4, JAKMIP3, JCHAIN, JMJD7, JPH3, JPH4, KANK2, KARS1, KCNA2, KCNAB3, KCNIP2, KCNIP4, KCNJ11, KCNJ9, KCNK12, KCNN4, KCNQ4, KDELR1, KDELR2, KDELR3, KDM4C, KEL, KIAA1328, KIAA1958, KIF11, KIF14, KIF18A, KIF18B, KIF1B, KIF20A, KIF21A, KIF23, KIF4A, KIFC1, KIFC2, KIRREL1, KLF10, KLHDC1, KLHL32, KNL1, KPNA2, KRTCAP2, KSR1, KYAT1, LAMB2, LAMTOR2, LAPTM4A, LDHA, LDLRAD2, LGALS1, LGALS3, LGALS3BP, LGR5, LIMD2, LIMS4, LINC02210-CRHR1, LIPE, LMAN1L, LMAN2, LMNA, LMTK1, LMTK3, LPCAT4, LRP2BP, LRR1, LRRC37B, LRRC42, LRRN2, LSM2, LTAP1, LTBR, LYG1, LYPLA1, LZTS3, MAD2L1, MAD2L1BP, MAGEA10, MAGEA12, MAGEA3, MAGEA4, MAGEA6, MAGI2, MAN2B1, MANF, MAP3K1, MAP6D1, MAP7, MAPK8IP3, MAPK9, MAPRE1, MAPT, MARCO, MARVELD1, MAST1, MCM10, MCM3, MCOLN3, MEA1, MED12L, MEGF11, MEIS1, MELK, MELTF, MFAP2, MFGE8, MGME1, MGP, MIA, MIGA2, MITF, MKI67, MLANA, MLEC, MLPH, MMP14, MND1, MOCOS, MON2, MOV10L1, MPP3, MRC1, MRM2, MROH7, MRPL17, MRPL20, MRPL36, MRPS24, MSN, MTCL1, MTFP1, MTMR7, MTURN, MTUS2, MUC7, MYBL2, MYDGF, MYL12A, MYL12B, MYL6, MYO1B, MYO9A, MYRF, MYT1, NACA, NANS, NAPB, NAT1, NAXE, NCAPG, NCAPH, NCDN, NCOA1, NCOA7, NDC80, NEBL, NEDD9, NEIL3, NEK2, NEU1, NEURL1, NFKBIE, NHLH2, NIBAN2, NIP7, NKTR, NKX6-2, NME1-NME2, NME2, NMUR2, NONO, NOP10, NOP16, NPM1, NPM3, NRG4, NRIP2, NRROS, NSUN6, NTM, NTSR2, NUDT1, NUDT4B, NUSAP1, NXT1, NYAP1, OAZ1, OBSCN, OGA, ORMDL2, OS9, OST4, OSTC, OTUD7A, OVGP1, P4HA1, P4HB, PABPC1, PABPC3, PAGE5, PAIP2B, PAPOLB, PARK7, PAX6, PBK, PBOV1, PCBP3, PCGF1, PCNA, PCNT, PDAP1, PDC, PDIA2, PDIA3, PDIA4, PDIA6, PDZD4, PER3, PHACTR3, PHB1, PHF23, PHLDA1, PHLDA2, PHYHIP, PITPNC1, PITPNM3, PKDREJ, PLAT, PLCXD2, PLD5, PLEKHA4, PLEKHM3, PLEKHO2, PLIN4, PLIN5, PLOD3, PLP2, PLVAP, PMAIP1, PMEL, POFUT1, POLR2L, POLR3GL, POSTN, POU6F1, PPFIA4, PPIA, PPIB, PPM1G, PPM1L, PPP1R16B, PPP1R18, PPP1R3E, PPP4C, PRAME, PRDX4, PRELID1, PREPL, PRKAG1, PROS1, PRR36, PRRT2, PRSS51, PSD, PSMA1, PSMA2, PSMB3, PSMB4, PTK6, PTMA, PTRHD1, PTTG1, PVRIG, PXK, PYGL, PYHIN1, QRICH2, QTRT2, RAB11FIP1, RAB11FIP4, RAB13, RAB17, RAB32, RAB38, RAB40B, RAB5IF, RACK1, RADIL, RALGAPA1, RALGPS1, RAN, RAP2B, RAPGEF5, RAPGEFL1, RASD1, RBM3, RBMS1, RCC2, RDH16, REPS1, RET, RFLNB, RFWD3, RGPD6, RGS11, RGS6, RHBDL1, RHBDL2, RHBDL3, RHOA, RHOC, RIMS3, RIPK1, RIPK4, RMI2, RNF146, RNF222, RNPC3, ROGDI, ROMO1, ROPN1, RPL10, RPL10A, RPL11, RPL13A, RPL19, RPL22L1, RPL23, RPL24, RPL26, RPL26L1, RPL29, RPL3, RPL34, RPL35A, RPL36AL, RPL4, RPL7A, RPL8, RPLP0, RPLP1, RPN1, RPN2, RPS14, RPS15A, RPS17, RPS18, RPS23, RPS4X, RPS9, RRM2, RUFY2, RUFY3, RUNDC3A, RUNX1T1, RUNX3, RUSC2, RYR1, RYR3, S100A10, S100A11, S100A4, S100A6, SAE1, SAXO4, SCAMP5, SCAPER, SCRT1, SDF2L1, SEC11A, SEC24D, SEC31B, SEC61B, SEC61G, SELENOH, SERBP1, SERF2, SERPINH1, SERTAD3, SF3B6, SGCG, SH3YL1, SHISA7, SHOX2, SHPRH, SHTN1, SIK3, SINHCAF, SIX1, SKA1, SLC12A5, SLC14A1, SLC16A1, SLC22A5, SLC22A7, SLC25A18, SLC25A34, SLC25A48, SLC25A5, SLC26A2, SLC26A5, SLC31A1, SLC35B2, SLC35F3, SLC39A1, SLC39A7, SLC43A3, SLC45A3, SLC4A2, SLC50A1, SLC60A1, SLC61A1, SLC8A2, SLCO3A1, SMIM10L2B, SNN, SNRPB, SNRPC, SNRPD2, SNTG2, SNX22, SOX4, SPAG9, SPATA31H1, SPATC1, SPC24, SPC25, SPG21, SPNS2, SPRN, SPTB, SPTBN4, SRCIN1, SRGAP3, SRPRA, SRRM3, SSR2, SSR3, SSR4, ST18, ST6GALNAC2, STAG3, STARD9, STAT6, STING1, STOX2, STRN, STT3B, SUCLG2, SUMF2, SUMO4, SUPT4H1, SURF1, SURF4, SYDE1, SYN3, SYNE1, SYNE4, SYNJ2, SYT2, TAGLN2, TARS1, TAS2R19, TBC1D30, TBC1D3B, TBL2, TBXA2R, TEAD2, TES, TFAP2A, TGFBI, TGIF2, TGIF2-RAB5IF, TIMCC, TIMP1, TJP3, TLCD3B, TMC2, TMCC1, TMED10, TMED2, TMEM106C, TMEM116, TMEM144, TMEM14C, TMEM151B, TMEM178A, TMEM45A, TMEM60, TMEM63C, TMEM79, TMOD2, TMSB10, TNFRSF19, TNFSF15, TNNI3K, TOMM22, TOMM6, TOMM7, TOP2A, TP53TG3, TP53TG5, TPI1, TPM3, TPMT, TPPP, TPT1, TPX2, TRIAP1, TRIB1, TRIB2, TRIM3, TRIM38, TRIM51, TRIM63, TRIM67, TRIP13, TRIR, TRMT11, TRMT44, TROAP, TRPV1, TRPV4, TSPAN14, TSPAN15, TSPAN31, TSPOAP1, TSPYL4, TTBK2, TTC32, TTK, TTLL11, TTLL7, TTLL9, TUBA4A, TUBB, TUBB6, TUBE1, TXNDC12, TXNDC5, TYR, UBE2C, UBE3D, UBL5, UBN2, UCN2, UFC1, UGDH, UNC5A, URGCP-MRPS24, USP31, USP45, VAMP1, VAMP8, VANGL1, VASP, VAT1, VIM, VIPR1, VKORC1, VPS25, VWA5B2, WASF1, WDFY3, WDR1, WDR38, WEE1, WNK2, XAGE1A, XAGE1B, XBP1, YBX1, YPEL4, YTHDF2, ZBTB16, ZBTB32, ZBTB42, ZC3HAV1L, ZDHHC11, ZDHHC11B, ZDHHC12, ZFHX2, ZFPM2, ZMAT1, ZNF138, ZNF17, ZNF177, ZNF217, ZNF248, ZNF273, ZNF280A, ZNF333, ZNF337, ZNF385B, ZNF44, ZNF442, ZNF488, ZNF493, ZNF519, ZNF540, ZNF559-ZNF177, ZNF565, ZNF593, ZNF682, ZNF708, ZNF727, ZNF737, ZNF774, ZNF782, ZNF846, ZSCAN1, ZWINT
Column: 41467_2022_34899_MOESM5_ESM.xlsx-DEGs_MBM_vs_BC-Unnamed_7
Caption: of patient-matched, drug-naïve (pre-relapse) and dabrafenib/trametinib (GSE7794056) treated and relapsed (post-relapse) tumors (n = 1**2**)  Supplementary Data 2

Genes (33): ALDH1A3, BCHE, BZW2, CADM1, CIITA, CRYAB, DHRS3, EDNRB, GAS1, GPNMB, GULP1, HLA-DMB, HLA-DPA1, HLA-DQB1, KAT2B, KHDRBS3, KLF9, LYPD1, MATN2, NCALD, NLGN1, PMP22, POU3F2, PTPRZ1, RNF150, SIPA1L2, SNRPB2, SNTB1, SNX10, SOX4, TIMP3, TMTC2, TRIM2
Column: 41467_2022_34899_MOESM11_ESM.xlsx-Commonly_down_NGFR-KD-Unnamed_1
Caption: survey identified SOX4, a master-regulator of EMT76,77 and PTPRZ1, a mediator of stemness in glioblastoma7**8**  Supplementary Data 8

Genes (8): ADAMTS9, CADM1, COL4A2, ID1, NGFR, OLFML2A, RPL17, RPL21
Column: 41467_2022_34899_MOESM11_ESM.xlsx-Progressive_genes_down-NGFR-KD-Unnamed_1
Caption: survey identified SOX4, a master-regulator of EMT76,77 and PTPRZ1, a mediator of stemness in glioblastoma7**8**  Supplementary Data 8

Genes (7): ADAMTS9, CADM1, COL4A2, NGFR, OLFML2A, RPL17, RPL21
Column: 41467_2022_34899_MOESM11_ESM.xlsx-Progressive_genes_down-NGFR-KD-Unnamed_6
Caption: survey identified SOX4, a master-regulator of EMT76,77 and PTPRZ1, a mediator of stemness in glioblastoma7**8**  Supplementary Data 8

Genes (201): ABCB5, ABCC2, ABCG5, ACCSL, ADCY1, AFF3, AHCYL2, AIF1L, ANXA13, ANXA3, APOC2, APOC4, ASAH1, ATAD3B, ATP10A, ATP6V0A4, B3GLCT, BAIAP2L2, BCAN, BFSP2, BMX, BTN2A2, C11orf96, C1orf116, C3orf85, CA14, CA5B, CABLES1, CAPN3, CARMIL1, CCL28, CDH1, CDK15, CDK2, CHADL, CHCHD6, CLCN5, CLCN7, CLDN14, CLTRN, CLYBL, CNDP1, CST2, CST5, CTSE, CUBN, CXorf65, CYP27A1, DAAM2, DACT2, DCDC2, DCT, DERA, DHRS2, DNAJA4, DNAJB7, DNAJC1, DNASE2B, DUSP10, EDNRB, ENTHD1, ENTREP1, ESRP1, FAH, FAM174B, FBXO7, FCN3, FCRL1, FKBP11, FMN1, FXYD3, GALNT3, GAPDHS, GATA4, GCNT2, GJB1, GMPR, GPRC5B, GSTP1, HACD1, HES6, HOGA1, HPS4, HSPA2, HSPB2, HTN1, IGSF8, IL12RB2, IL36RN, INPP4B, IRF4, IRX6, ISM1, KCNN2, KIF17, KIF6, KREMEN2, KRTAP19-1, LGI3, LGSN, LHFPL1, LNX2, LYPD8, LYST, LZTS1, MAT1A, MCOLN3, MET, MFSD12, MINAR1, MITF, MLANA, MLPH, MOK, MYO10, MYO1D, MYO5A, NANOS1, NSG1, NUDT8, OC90, OCA2, OR5J2, OR7C1, OR9G1, OSTM1, PAG1, PARVB, PDE11A, PFKFB2, PIR, PKLR, PLA1A, PLEKHA5, PLEKHH1, PLXNC1, PMEL, PPARGC1A, PRAME, PRDM7, PRSS21, PRSS33, PSG4, PSG9, PSMA8, QPCT, QPRT, RAB27A, RAB38, RASSF3, RENBP, RIPOR2, RNF43, ROPN1, ROPN1B, RRAGD, SAMM50, SCARB1, SDCBP, SERPINF1, SFTPC, SGCD, SLC18B1, SLC19A2, SLC25A4, SLC30A2, SLC45A2, SLC7A5, SLX9, SMCO3, SNCA, SOHLH2, SPATS1, SPSB1, SSUH2, STAT5A, STRIP2, STX3, TBC1D7, TEKTIP1, TFAP2A, TFF2, TIMM50, TKTL1, TM7SF3, TMEM117, TNFRSF14, TRIM2, TRIM51, TRPM1, TSPAN10, TTC39A, TTN, TTR, TTYH2, TYW2, UBL3, UGT2B7, VAT1, WDR81, ZNF280A
Column: 41467_2022_34899_MOESM13_ESM.xlsx-Gene_signatures-Unnamed_0
Caption: current BROAD javaGSEA standalone version (http://www.broadinstitute.org/gsea/downloads.jsp) and gene signatures of the molecular signature database MsigDB**10**  Supplementary Data 10

Genes (149): ADAMTS7, ADGRB1, ADGRB2, AGMO, AJUBA, ALPK2, ARC, ARHGEF19, B3GALT2, B4GALNT1, BMERB1, BRSK1, C12orf75, C3orf52, CARHSP1, CCN1, CCN2, CDC20, CDC42EP2, CDCA5, CDH24, CDR2L, CDT1, CLCF1, CLDN4, CNIH2, CNTN6, COL12A1, COL1A2, COL20A1, COL5A3, COL9A3, CORO2A, CRABP2, CTXN1, CUEDC1, CYP27C1, DACT3, DDAH1, DENND2A, DLX1, DLX2, E2F2, EDN3, EHD3, EMID1, EML1, EPHA2, EPHB3, EPHB4, F2RL2, FAM171A2, FBLN2, FIBCD1, FLNC, FLRT3, FSCN1, FSD1, FZD2, G0S2, GDNF, GLI2, GLRB, GP1BB, GPC3, GPT2, HOMER3, HOXB9, IER3, IL11, IL6, INAVA, IQGAP3, ITGB5, KCNG1, KCNN2, KCNN4, KIF18B, KLF4, KLF5, KRT81, LMO7, LOX, LOXL2, LOXL3, LRRC15, LYPD6, MAPK8IP1, MEOX2, MMP15, MMP2, MMP3, MSLN, MSRB3, MYBL2, NACAD, NEGR1, NGFR, OAF, OSR2, PALM, PALM2AKAP2, PDLIM2, PDZD4, PHLDB2, PLCB1, PLEKHH3, PLK1, PPM1J, PPP1R18, PRICKLE2, PRR16, PTPRF, PTX3, RND3, RRM2, S100A2, SACK1D, SAPCD2, SEMA3D, SEMA6C, SERINC2, SERTAD4, SLC12A8, SLC18A1, SLC29A4, SLC2A4RG, SLC35E4, SLC35F1, SLC45A3, SLIT2, SLITRK6, SORCS2, SOX11, SPEG, SULT1E1, SV2A, SYTL5, TGFA, TIMP4, TMEM108, TMEM158, TMEM179, TMEM200C, TNFAIP2, TRAM2, TSPAN13, TUBB2B, UHRF1
Column: 41467_2022_34899_MOESM13_ESM.xlsx-Gene_signatures-Unnamed_1
Caption: current BROAD javaGSEA standalone version (http://www.broadinstitute.org/gsea/downloads.jsp) and gene signatures of the molecular signature database MsigDB**10**  Supplementary Data 10

Genes (92): AARD, ABI2, ANO1, ANO4, APLP1, AQP1, AQP3, AXL, B4GALNT1, BMERB1, BMPER, C3orf80, CAMK2N1, CHST7, CLDN2, CLIP3, CLMP, CLU, COL1A2, CXCL14, DLG3, DLG4, DOCK4, EFHC2, EGR1, ELOVL4, FAM168A, FAM20A, FN1, FNDC4, FSD1, GAP43, GGN, GLIS3, GRIA2, H2BC18, IGFBP3, IL11, IL15, INHBB, INPP5J, ITGB5, JAKMIP2, KALRN, KCNA4, KCNG1, KCTD17, KIF16B, LCT, LOXL3, MAP1B, MEDAG, MEGF11, MRC2, MYCBPAP, NDRG4, NGFR, NHSL2, NNMT, NOS2, NTM, PALM2AKAP2, PCNX2, PLEKHG5, PODXL, PRKAR2B, PSD2, PTPRN, RAET1G, RASL12, RTL5, SERPINE1, SFXN5, SLC16A2, SLC45A1, SLC6A6, SMAD5, SNRPB2, ST8SIA5, STC1, STEAP2, SYN1, TGM2, THBS1, TNFRSF25, TOX2, TREM1, TRIM14, TXNDC15, VIT, VSIR, ZNF287
Column: 41467_2022_34899_MOESM13_ESM.xlsx-Gene_signatures-Unnamed_2
Caption: current BROAD javaGSEA standalone version (http://www.broadinstitute.org/gsea/downloads.jsp) and gene signatures of the molecular signature database MsigDB**10**  Supplementary Data 10

Genes (45): ADAM12, AMOTL2, AXL, BIRC3, CCN1, CDH13, CDK14, COL13A1, CRIM1, CRISPLD2, DPYD, EFEMP1, EGFR, F2RL1, FGF2, FLNB, FOXD1, FST, FZD2, HEG1, HS3ST3A1, ITGA2, ITGA3, KCNMA1, LOXL2, MYOF, NRP1, NTM, NUAK1, OSMR, PDGFC, PODXL, S100A2, SLC22A4, SLIT2, SYNJ2, TCF4, THBS1, TLE4, TNFRSF11B, TPBG, TPM1, TRAM2, WNT5A, ZEB1
Column: 41467_2022_34899_MOESM13_ESM.xlsx-Gene_signatures-Unnamed_3
Caption: current BROAD javaGSEA standalone version (http://www.broadinstitute.org/gsea/downloads.jsp) and gene signatures of the molecular signature database MsigDB**10**  Supplementary Data 10

Genes (48): ACP5, ADCY2, APOE, ASAH1, BIRC7, C21orf91, CAPN3, CDH1, CDK2, CDK5R1, CEACAM1, DAPK1, DCT, FAM174B, GALNT3, GNPTAB, GPM6B, GPR143, GPRC5B, GYG2, HPS4, INPP4B, IRF4, IVNS1ABP, KAZN, MBP, MICAL1, MITF, MLANA, MYO1D, NR4A3, OCA2, PHACTR1, PIR, PLXNC1, PMEL, RAB27A, RAB38, RGS20, RHOQ, RRAGD, SEMA6A, SIRPA, SLC45A2, ST3GAL6, STX7, TNFRSF14, TRPM1
Column: 41467_2022_34899_MOESM13_ESM.xlsx-Gene_signatures-Unnamed_4
Caption: current BROAD javaGSEA standalone version (http://www.broadinstitute.org/gsea/downloads.jsp) and gene signatures of the molecular signature database MsigDB**10**  Supplementary Data 10

Genes (200): ABCA1, ABI1, ACVR1B, ACVR2A, ADGRE1, ADM, ADORA2B, ADRM1, AHR, APLNR, AQP9, ATP2A2, ATP2B1, ATP2C1, AXL, BDKRB1, BEST1, BST2, BTG2, C3AR1, C5AR1, CALCRL, CCL17, CCL2, CCL20, CCL22, CCL24, CCL5, CCL7, CCR7, CCRL2, CD14, CD40, CD48, CD55, CD69, CD70, CD82, CDKN1A, CHST2, CLEC5A, CMKLR1, CSF1, CSF3, CSF3R, CX3CL1, CXCL10, CXCL11, CXCL6, CXCL8, CXCL9, CXCR6, CYBB, DCBLD2, EBI3, EDN1, EIF2AK2, EMP3, EREG, F3, FFAR2, FPR1, FZD5, GABBR1, GCH1, GNA15, GNAI3, GP1BA, GPC3, GPR132, GPR183, HAS2, HBEGF, HIF1A, HPN, HRH1, ICAM1, ICAM4, ICOSLG, IFITM1, IFNAR1, IFNGR2, IL10, IL10RA, IL12B, IL15, IL15RA, IL18, IL18R1, IL18RAP, IL1A, IL1B, IL1R1, IL2RB, IL4R, IL6, IL7R, INHBA, IRAK2, IRF1, IRF7, ITGA5, ITGB3, ITGB8, KCNA3, KCNJ2, KCNMB2, KIF1B, KLF6, LAMP3, LCK, LCP2, LDLR, LIF, LPAR1, LTA, LY6E, LYN, MARCO, MEFV, MEP1A, MET, MMP14, MSR1, MXD1, MYC, NAMPT, NDP, NFKB1, NFKBIA, NLRP3, NMI, NMUR1, NOD2, NPFFR2, OLR1, OPRK1, OSM, OSMR, P2RX4, P2RX7, P2RY2, PCDH7, PDE4B, PDPN, PIK3R5, PLAUR, PROK2, PSEN1, PTAFR, PTGER2, PTGER4, PTGIR, PTPRE, PVR, RAF1, RASGRP1, RELA, RGS1, RGS16, RHOG, RIPK2, RNF144B, ROS1, RTP4, SCARF1, SCN1B, SELE, SELENOS, SELL, SEMA4D, SERPINE1, SGMS2, SLAMF1, SLC11A2, SLC1A2, SLC28A2, SLC31A1, SLC31A2, SLC4A4, SLC7A1, SLC7A2, SPHK1, SRI, STAB1, TACR1, TACR3, TAPBP, TIMP1, TLR1, TLR2, TLR3, TNFAIP6, TNFRSF1B, TNFRSF9, TNFSF10, TNFSF15, TNFSF9, TPBG, VIP
Column: 41467_2022_34899_MOESM13_ESM.xlsx-Gene_signatures-Unnamed_5
Caption: current BROAD javaGSEA standalone version (http://www.broadinstitute.org/gsea/downloads.jsp) and gene signatures of the molecular signature database MsigDB**10**  Supplementary Data 10

Genes (341): A2M, AAR2, ABCA8, ABHD4, ABLIM1, ABR, ACSS1, ACSS2, ADAM12, ADAMTS1, ADGRG6, AFAP1L1, AFAP1L2, AHNAK, ALDH1A1, ALDH1A3, ANKRD50, ANXA1, AQP1, ARHGAP15, ARHGEF26, ARHGEF6, ARID5A, ARRDC2, ART3, ATG9A, ATP6V1A, AXL, AZIN1, BCAN, BCL2L13, BCOR, BRD8, BROX, BSDC1, BTN3A1, C1QTNF3, CADM1, CAND1, CAPRIN1, CARS1, CASP3, CCN2, CCND1, CCND3, CCNL2, CD36, CD4, CDC25B, CDC73, CDH13, CDH3, CDKN2AIP, CHD7, CHID1, CLASP2, CNDP2, CNN3, CNST, COL12A1, COL1A2, COL5A2, COPB2, COPG1, CPPED1, CPSF3, CRB1, CRKL, CSRP1, CTPS1, CTSL, CYBRD1, DCT, DCTN4, DCUN1D4, DDAH2, DDX23, DDX3X, DDX42, DHX15, DISC1, DKK3, DLEU7, DMTF1, DNAJB1, DPAGT1, DPH2, DPY19L3, DUSP1, DYNC1H1, ECM1, EDNRB, EFTUD2, EGR1, EHD2, EHD3, EIF4G2, ELMO2, ERAL1, ERLEC1, ESYT1, EXOC6B, EXT2, F2R, FAAP100, FASTKD4, FEZ1, FGL2, FHL1, FMOD, FN1, FOS, FRMD6, FSTL1, GAB1, GASK1B, GCC1, GDF15, GFRA2, GFRA3, GLB1L, GLUL, GMPR, GNAI3, GPRC5B, GRAMD2B, HACL2, HECTD3, HK1, HPGD, HSDL1, HSPA12A, HSPA1A, HSPA1B, HSPA5, HSPA6, IARS1, IDH3G, IFNGR1, IGF1, IGFBP3, IGFBP5, IGFBP7, IL1RAP, IL6ST, INTS14, ISLR, ITGA1, JAG1, JKAMP, KANK2, KCNS3, KIT, KLHDC8B, KLHL12, KLHL21, KLHL22, KLHL9, L1CAM, LAMA4, LAMB1, LAMB2, LAMC1, LBR, LIPA, LMNA, LOXL3, LTBP4, LZTR1, MAGEA1, MAGED2, MAMDC2, MAP4K4, MATN2, MBP, MBTPS1, MCM3, MCM4, MCM6, MCM7, MCOLN3, MEF2C, MEGF10, MEST, METTL13, MGP, MKLN1, MOXD1, MRPS27, MSH6, MXRA8, MYCBP2, MYH10, MYLK, NBEAL1, NCAPH2, NDST1, NDUFS1, NFS1, NGFR, NISCH, NLGN3, NNT, NR4A1, NSG1, NUDCD3, NUDT21, NUP160, NXF1, NXT2, OSER1, P4HA2, PAPSS1, PARP6, PCDHGC3, PCIF1, PCSK2, PDGFA, PDLIM1, PDP1, PEPD, PGRMC1, PI4KA, PIGA, PIGQ, PIP4K2C, PJA2, PLAT, PLK2, PLN, PLPP5, PLS3, PMEL, POLR1B, POLR3C, POSTN, PPP1R15A, PPT1, PRCP, PRNP, PRSS23, PSMD1, PSMD2, PTK7, PTPRZ1, PYGB, QRICH1, RAF1, RARG, RASSF1, RCAN1, RETREG3, RGS1, RGS2, RIOK2, RNF14, RPA1, RPL7, RSRP1, RXRG, S100A16, S100A4, SAT1, SEC23B, SEC24C, SERPING1, SF3B3, SFXN3, SGCE, SGK1, SGSM3, SHPRH, SLC1A5, SLC22A17, SLC35A4, SLC39A1, SLC40A1, SLC5A3, SLC7A8, SLITRK6, SNAI2, SNX22, SPATA20, SPP1, SPPL2A, ST6GAL1, STARD13, STIP1, STK11IP, STK36, STT3A, SURF4, SYNE1, SYT11, TBC1D9B, TBL3, TENM3, TGFBR2, THAP7, THBS2, TIMP1, TIMP3, TMEM176A, TMEM176B, TMEM47, TMSB4X, TNFRSF19, TPPP3, TRAF5, TRIB3, TRIM27, TRIP4, TRO, TSC1, TSC22D3, TTYH1, TUBA1A, TUBB4B, TYR, TYRP1, UBA6, UBC, UFM1, UNC45A, USP11, USP9X, UTRN, VCAN, VCL, VCP, WWP2, YARS1, ZBTB1, ZKSCAN8, ZNF266, ZNF426, ZNF559, ZNF584, ZNF721, ZNF76, ZNF84
Column: 41467_2022_34899_MOESM13_ESM.xlsx-Gene_signatures-Unnamed_6
Caption: current BROAD javaGSEA standalone version (http://www.broadinstitute.org/gsea/downloads.jsp) and gene signatures of the molecular signature database MsigDB**10**  Supplementary Data 10

Genes (32): ADAM12, AURKA, BCAT1, BGN, CDH11, CENPF, CKS2, COL10A1, COL11A1, COL3A1, COL5A1, COL5A2, COL6A2, COL6A3, DTL, EPYC, FAP, FN1, GREM1, INHBA, KIF2C, LOXL2, LRRC15, MMP11, NCAPG, NID2, NUAK1, RRM2, SLC16A3, SULF1, TNFAIP6, VCAN
Column: 41467_2022_34899_MOESM13_ESM.xlsx-Gene_signatures-Unnamed_7
Caption: current BROAD javaGSEA standalone version (http://www.broadinstitute.org/gsea/downloads.jsp) and gene signatures of the molecular signature database MsigDB**10**  Supplementary Data 10

Genes (386): ABLIM3, ACAN, ACP7, ACTA1, ADAM19, ADAMTS4, ADAMTS7, ADAMTS9, ADD2, ADGRB1, ADGRG3, ADM2, ADRB1, AHDC1, ALAS2, ANGPTL4, ANKRD20A1, ANKRD36B, ANP32B, ANPEP, APLN, AQP9, ARHGAP23, ARHGAP29, ARHGDIA, ARID3B, ASS1, ATAD3A, ATAD3C, ATN1, BCL11A, BCL3, BCL9L, BGN, BICRA, BMAL2, BOLA2, BOLA2-SMG1P6, BRD4, BRSK1, C13orf46, C3orf52, CADM1, CAMK2N1, CAVIN1, CBS, CBX2, CCDC33, CCL13, CCL2, CCZ1B, CD177, CD248, CD300E, CD36, CDA, CDK11A, CDK11B, CDR2L, CEP131, CHERP, CHRFAM7A, CHST1, CHST7, CKB, CKMT1A, CLEC20A, CLIP2, CLIP3, CNN2, CNOT3, COL12A1, COL1A2, COL27A1, COL4A2, COL5A1, COL5A2, COL5A3, COL6A1, COL6A2, COL7A1, COL9A3, CR1L, CRABP2, CRIM1, CRLF1, CSAG2, CSAG3, CSMD1, CSMD3, CT45A10, CTAG1A, CTAG2, CXCL1, CXCL2, CXCL5, CXCL8, CXCR1, CXCR5, DACT3, DDAH1, DEFA1, DEFA3, DGCR6, DLGAP4, DLX2, DMBT1, DOCK6, DPF1, ECE1, EGR1, EGR3, EHD2, EHD3, ELFN2, EPHA1, EPPK1, ESPN, F8A3, FAM156B, FCAR, FGFR4, FOSL1, FOSL2, FOXD4L4, FOXD4L6, G0S2, GABRA2, GALNT14, GATAD2B, GATD3, GDNF, GEM, GLT1D1, GNB5, GOLGA6C, GOLGA6L10, GOLGA8O, GOLGA8Q, GOLGA8T, GPC3, GPX6, GRIN2C, GRIN2D, GSTM5, GTF2H2C, GTF2IRD2B, HBA1, HBE1, HBG1, HBQ1, HBZ, HCAR2, HCAR3, HES2, HNRNPA1L2, HNRNPA1L3, HOXB5, HSPA1A, HSPB7, IGF2BP1, IGFBP4, IGFBP5, IGFN1, IKBKG, IL11, IL1B, IL6, ITGA2B, ITGA5, JAG1, JUNB, KCNJ14, KCNJ15, KDM6B, KIF21B, KLF5, KLF7, L1CAM, LAT, LCN2, LIMS4, LOC102724594, LOX, LOXL2, LRRC37A, LRRC37A3, LSM12, MAGEA1, MAGEA10, MAGEA2B, MAGEA4, MAGI1, MALL, MAPK8IP2, MAST1, MAST3, MIDN, MME, MMP1, MMP25, MS4A15, MUC1, MUC7, NACAD, NBPF10, NBPF11, NBPF12, NBPF14, NBPF19, NBPF20, NBPF9, NCOR2, NDRG1, NEFL, NFASC, NFIC, NGFR, NLGN2, NOMO2, NOMO3, NOTCH2NLA, NOTCH3, NPIPA1, NPIPA5, NPIPA8, NPIPB11, NPIPB2, NPIPB6, NR4A2, NRGN, NRXN2, NT5E, NTSR1, NUDT4B, NUTM2B, NUTM2D, NUTM2F, NUTM2G, OLFML2A, ONECUT1, OPRD1, ORM2, OXCT2, PAGE2B, PAGE5, PASD1, PCNX2, PCSK6, PDLIM1, PDZK1, PER2, PF4, PGLYRP1, PIANP, PKHD1, PLS1, PLXNA4, PMEPA1, POLR2J, POLR2J2, POLR2J3, POM121, POM121C, POTEF, POTEJ, PPBP, PPP1R13L, PRKACA, PROB1, PRR11, PRR12, PTGES, PTGS2, PTPRN, PWP2, RAC2, RASA4, RASA4B, RGPD2, RGPD3, RGPD4, RGPD6, RGPD8, RGS16, RGS2, RIMS4, RPL17, RPL18A, RPL21, RPL36A, RPL7, RPS26, RPS27, RPSA, RUMY1, RUMY2, RUMY3, RUMY4, RUNX2, S100A12, S100A2, S100A3, S100A4, SERF1A, SERPINE1, SETD1B, SETSIP, SEZ6L2, SH3PXD2B, SKI, SLC12A8, SLC17A9, SLC2A14, SLC35F2, SLC45A3, SLC4A1, SLC4A3, SLC6A6, SLX1A, SLX1B, SMIM11, SMN1, SNAI1, SOX9, SP140L, SP2, SPDYE1, SPDYE16, SPDYE2, SPDYE2B, SPDYE5, SPDYE6, SPHK1, SPRED3, SPRR2D, SRGAP2, SRGAP2B, SRGAP2C, STAC, STC2, STRA6, SULT1A4, SV2A, SYTL5, TACC2, TBC1D3D, TBC1D3E, TBC1D3F, TBC1D3H, TBC1D3K, TBC1D3L, TCAF1, TDRD12, TGFA, TGFB1, THBS1, TLE3, TMEM158, TMEM191C, TMT1B, TNC, TP53I11, TPTE, TRABD2A, TRIM73, TTYH3, TUBA1C, TUBB1, TUBB2A, TUBB2B, TUBB3, TUBG2, U2AF1, UBE2L5, UBE2S, UPK3BL1, USP36, XAGE1A, XAGE1B, ZBTB7A, ZNF469, ZNF536, ZNF674, ZNG1E, ZSWIM9
Column: 41467_2022_34899_MOESM10_ESM.xlsx-Core_Progressive_MBM16-final-Unnamed_0
Caption: features of intracranial progression. We defined a core signature of 389 genes (Supplementary Data **7**)  Supplementary Data 7

Paper: PMC9701224 (part 2 of 3)
